Gene lists read by software from the paper's tables and supplementary files (Rummagene). Names were converted to human gene symbols, whatever the organism studied; row order is not kept.

Genes (15): CCL5, CXCL1, CXCL10, CXCL8, ICAM1, IL16, IL18, IL2, IL21, IL27, IL5, IL6, MIF, TNF, TREM1
Column: biomolecules-10-01167.nxml--CYTOKINE
Caption: IL21, IL27, IL32, MIF, SERPIN-E1, TNF-A, and TREM-1, detecting significant differences in 24 cytokines (**Table 2**)  Plasma levels of cytokines differentially expressed 7 days after procedureCCL5CXCL1CXCL10G-CSFGM-CSFICAM-1INF-gIL1-aILI-bIL-IRAIL2IL5IL6IL8IL12IL16IL17-AIL18IL21IL27MIFSERPIN-E1TNF-aTREM-1

Paper: PMC7464507
